Paper: PMC9492698
Gene lists read by software from the paper's tables and supplementary files (Rummagene). Names were converted to human gene symbols, whatever the organism studied; row order is not kept.

Column: 41598_2022_19720_MOESM1_ESM.xlsx-S4_1-Unnamed_9; 41598_2022_19720_MOESM1_ESM.xlsx-S4_2-Unnamed_9; 41598_2022_19720_MOESM1_ESM.xlsx-S4_3-Unnamed_9; 41598_2022_19720_MOESM1_ESM.xlsx-S4_4-Unnamed_9; 41598_2022_19720_MOESM1_ESM.xlsx-S4_5-Unnamed_9; and 4 more
Caption: revealed a Z-score of > 4 for all used GWAS summary statistics (see Tables **S1.1**)  Supplementary Information
Genes (14): CRY2, CLOCK, PER3, NPAS2, RORC, RORA, DBP, BMAL1, RORB, CRY1, PER2, NR1D2, PER1, NR1D1
